Source: Rummagene, which extracts columns of genes from supplementary tables. Genes are given as human symbols even where the study used another organism, and not in the table's order.

Genes (5): GPRC6A SLC15A1 SLC1A1 SLC1A5 TAS1R1
Column: pone.0084533.pdf-2-Gene

Paper: PMC3897369
